Source: Rummagene, which extracts columns of genes from supplementary tables. Genes are given as human symbols even where the study used another organism, and not in the table's order.

Genes (163): ACTA2, ADAMTSL4, ADCY5, AFF3, AMY2B, AOC3, AR, BDKRB2, BNIPL, BOP1, BTG2, C17orf58, CA14, CBS, CCDC146, CCNB3, CDC42EP4, CDIP1, CDK6, CELF6, CFAP97, CGREF1, CLDN9, CLIP3, COL11A2, COLQ, CRYAB, CUBN, CYP2J2, DDB2, DEPDC4, DLG4, DNAH17, DNM3, DRD4, DSC1, EFNB2, EHHADH, EMB, ESRP1, EXD3, EXOC6, FER1L5, FGFR1, FUT3, GALNT7, GFPT2, GJC1, GNB3, GPC1, GPR37, GRIN3A, GRM6, GSDMB, GUCY1A1, HK2, HSPB8, IER5, IGF1, INPP4B, INPP5D, INTS6L, ITGA10, JUND, KANK3, KCND1, KCNH3, KCNIP3, LDLRAD3, LGALS4, LMNA, LTB4R, LTB4R2, LYNX1, MAOA, MAP3K14, MAP3K8, MCC, MMP14, MTHFD2, MYB, MYC, MYH11, MYH7B, MYO15A, N4BP2L1, NALF2, NBN, NEU3, NFKBIZ, NLGN3, NPR2, OTUD6B, PDK1, PHLDA3, PIP5KL1, PLCD3, PLCD4, POPDC2, PPP1R15A, PPP1R9A, PSAT1, PTCH2, PTP4A3, PTPRM, PYCR1, RAB27B, RBM44, REM2, RIN1, RMI1, RPL22L1, RRS1, RSRP1, RUSC2, SAMD14, SEMA3B, SEMA6C, SERTAD1, SFXN2, SLC12A4, SLC16A6, SLC19A1, SLC25A34, SLC43A1, SLC6A16, SLC7A1, SLC9A5, SMTN, STEAP1, SV2C, SYNPO, TAF4B, TAFA4, TAGLN, TAMALIN, TARP, TBX19, THBS2, THNSL1, TLCD1, TMEM86B, TMEM88, TNFRSF10D, TNFSF15, TNNT2, TNS4, TNXB, TRIP10, TRPM8, TSNAXIP1, TTLL3, UGT2B11, UGT2B28, UNC13D, VAMP5, VWCE, WDR76, WSB1, YPEL3, ZDHHC23, ZFP36, ZNF540
Column: oncotarget-10-1491-s007.xlsx-Sheet1-Supplementary_Table_6_Consistent_DEGs_associating_with_the_TSPX_expression_level_in_both_clinical_PCa_specimens_and_LNCaP_cells
Caption: expression level in both LNCaP cells and clinical prostate cancer specimens (Figure 5D and **Supplementary Table 6**)

Genes (2298): A2ML1, AAK1, ABCA1, ABCA2, ABCG1, ABHD14B, ABHD16B, ABLIM3, ABTB1, ABTB2, ACBD7, ACE2, ACER2, ACOT2, ACOX2, ACP3, ACP4, ACSF3, ACSL1, ACSL4, ACTL10, ACTR1B, ACTR3B, ACTRT3, ADA2, ADAM10, ADAM7, ADAM8, ADAMTS1, ADAMTS17, ADAMTSL5, ADARB2, ADAT3, ADCK1, ADCY1, ADCY9, ADD3, ADGRB2, ADGRG6, ADISSP, ADM2, ADO, ADORA2A, ADORA2B, ADRA2A, ADRB1, AEBP2, AFAP1, AFDN, AFP, AGO2, AGPAT2, AGPAT4, AGRN, AGTPBP1, AGTRAP, AHNAK, AHSA1, AIDA, AIMP2, AK3, AK4, AK7, AKAP12, AKAP19, AKAP6, AKTIP, ALB, ALDH16A1, ALDH3B2, ALDH5A1, ALOX15, ALOXE3, ALPK1, ALPK3, ALYREF, AMDHD2, AMH, AMIGO2, AMZ2, ANAPC2, ANGPT2, ANK1, ANK2, ANKMY1, ANKRD12, ANKRD16, ANKRD18A, ANKRD22, ANKRD30BL, ANKRD46, ANKRD6, ANKS1A, ANKS6, ANLN, ANO6, ANTKMT, ANTXR1, ANXA1, AOX1, AP2A1, AP5S1, APBA2, APBB2, APEX2, APIP, APLN, APLP1, APLP2, APOBEC3F, APOD, APOLD1, APP, AQP3, ARFRP1, ARHGAP10, ARHGAP11A, ARHGAP19, ARHGAP26, ARHGAP28, ARHGAP33, ARHGAP9, ARHGEF16, ARHGEF28, ARHGEF37, ARHGEF39, ARHGEF4, ARID3A, ARL13B, ARL2, ARL4D, ARMC12, ARMC6, ARMCX4, ARPC1B, ARRB1, ARRDC1, ARRDC3, ARSB, ARSG, ARVCF, ASAP2, ASB13, ASF1A, ASF1B, ASNS, ASPHD2, ASPNAT, ASS1, ATAD2, ATAD3A, ATAD5, ATG101, ATG3, ATG4A, ATP13A2, ATP13A3, ATP2A1, ATP2C1, ATP4B, ATP6V0A2, ATP6V1E2, ATP6V1G2, ATP8A1, ATP8B2, ATP8B3, ATP9A, ATR, ATRN, ATXN10, ATXN3, AUNIP, AURKB, AVEN, AXIN2, B3GAT3, B3GLCT, B4GALT1, B9D1, BAG3, BAHCC1, BAIAP2L1, BAIAP2L2, BAMBI, BASP1, BAX, BBC3, BBS4, BCAT1, BCHE, BCKDHB, BCL11B, BCL3, BCOR, BDH1, BEND7, BHLHA15, BICD1, BICDL1, BID, BIN1, BIRC5, BIVM, BLM, BLOC1S2, BLOC1S3, BLOC1S4, BLOC1S6, BLTP3A, BMAL1, BMAL2, BMERB1, BMF, BMP5, BMPR1A, BMPR1B, BMX, BOLA1, BOP1, BORA, BORCS6, BPHL, BRCA1, BRCA2, BRD1, BRD2, BRD3, BRDT, BRI3BP, BRIP1, BROX, BSCL2, BSN, BST2, BTBD19, BTD, BTG2, BTG3, BUB1B, BZW1, C11orf68, C12orf60, C14orf132, C17orf107, C19orf25, C1GALT1, C1QTNF3, C1QTNF6, C1orf159, C21orf58, C2CD2, C2orf81, C5orf34, C8orf58, C8orf82, C9orf40, C9orf43, CA11, CA12, CAB39L, CABLES2, CABP4, CACNA1D, CACYBP, CADM2, CAMK2D, CAMK2N1, CAMKK2, CAPN10, CAPN2, CAPN3, CAPRIN2, CAPS2, CARD9, CARMIL2, CARS1, CASP8, CASZ1, CATSPERB, CATSPERG, CBLN3, CBR1, CCDC110, CCDC122, CCDC146, CCDC148, CCDC150, CCDC171, CCDC40, CCDC61, CCDC62, CCDC69, CCDC71, CCDC71L, CCDC85B, CCDC88A, CCDC88B, CCDC92, CCM2, CCNA2, CCNB2, CCNB3, CCNE2, CCNG1, CCNG2, CCNQ, CCSER2, CD151, CD83, CD99L2, CDAN1, CDC14A, CDC25A, CDC42BPB, CDC42EP1, CDC45, CDC50A, CDC6, CDC7, CDCA2, CDCA3, CDCA4, CDCA5, CDCA7, CDCA7L, CDCA8, CDH1, CDHR5, CDK10, CDK2AP2, CDK5R1, CDK8, CDKN1A, CDKN2A, CDT1, CEBPA, CEBPB, CECR2, CEL, CELSR1, CEMIP, CEMIP2, CENPA, CENPB, CENPI, CENPK, CENPM, CENPO, CENPU, CEP250, CEP55, CEP68, CEP85L, CERK, CERS6, CES2, CFAP184, CFAP43, CFAP53, CFAP69, CFAP70, CFAP91, CFAP97, CGREF1, CGRRF1, CHAC1, CHAF1A, CHCHD4, CHEK1, CHEK2, CHLSN, CHMP6, CHORDC1, CHPF, CHPF2, CHRNA2, CHST12, CHST14, CHST15, CHTF18, CIAO3, CIB2, CIC, CILP2, CIP2A, CKB, CLCN4, CLCN6, CLCN7, CLDN12, CLEC7A, CLGN, CLIP2, CLK1, CLN6, CLSPN, CLTCL1, CLTRN, CLU, CLUL1, CMAS, CMBL, CMC1, CMPK1, CMTM1, CMTM4, CMTM7, CMTM8, CNDP2, CNNM2, CNTN2, COG8, COL11A2, COL1A1, COL26A1, COL3A1, COL5A2, COL7A1, COLEC12, COLQ, COMMD8, COMTD1, COQ10A, COQ2, COQ8B, COQ9, COX18, CPEB2, CPNE2, CPNE7, CPT1C, CPTP, CRABP2, CRACD, CRAMP1, CRAT, CREB5, CREBRF, CREM, CRLS1, CRMP1, CRYAB, CRYL1, CRYM, CRYZ, CSPP1, CSRNP1, CTC1, CTDP1, CTH, CTIF, CTNNBIP1, CTSC, CTSO, CTTNBP2NL, CTXN1, CWH43, CYBC1, CYC1, CYP11A1, CYP2C9, CYP2E1, CYP2S1, CYP2U1, CYRIA, D2HGDH, DAP, DBN1, DBNDD1, DBP, DCAF10, DCAKD, DCBLD1, DCBLD2, DCTN6, DDB2, DDIAS, DDX11, DEDD2, DEFB132, DEMA1, DENND11, DENND1B, DENND5B, DENND6A, DENR, DEPDC1, DEPDC1B, DEPTOR, DESI1, DESI2, DGAT2, DGCR2, DGCR6, DGCR6L, DGKE, DGKQ, DGLUCY, DHRS12, DHRS2, DHRS3, DHRS7, DHTKD1, DHX32, DHX34, DHX35, DHX37, DHX58, DIO3, DIP2A, DIPK1B, DIS3L, DLG4, DLL1, DLX1, DMBX1, DMWD, DNA2, DNAAF11, DNAAF19, DNAAF2, DNAH1, DNAH10, DNAH2, DNAH8, DNAJA1, DNAJA3, DNAJB1, DNAJB4, DNAJB6, DNAJC11, DNAJC7, DNASE1L1, DNASE1L2, DNLZ, DNMT3A, DNPH1, DOCK1, DOCK11, DOHH, DPF1, DPH6, DPM1, DPP4, DPY19L1, DPYSL4, DRAM1, DRC2, DRD4, DSC2, DSC3, DSCC1, DSE, DSEL, DSN1, DSP, DST, DTD1, DTL, DUSP1, DUSP10, DUSP19, DUSP4, DUSP5, DUSP6, DUSP9, DUT, DVL1, DYM, DYNC2I2, DYNLT2B, DYRK1A, DZIP3, E2F1, E2F2, E2F5, E2F8, ECE2, ECHDC3, EDN2, EEA1, EEF1AKMT1, EEF2KMT, EEFSEC, EFCAB13, EFCC1, EFNA1, EFNA3, EFNB3, EFR3A, EFR3B, EGF, EHHADH, EIF2AK3, EIF4EBP1, EIF4EBP2, ELAC1, ELAPOR1, ELF3, ELFN2, ELK3, EMC6, EME1, EME2, EMG1, EMID1, EML1, EML2, EML6, EMP1, ENC1, ENDOD1, ENDOG, ENDOU, ENG, ENPP1, EOLA2, EPB41L4B, EPHA10, EPHA7, EPHB2, EPHB3, EPHB6, EPM2A, EPN2, EPPK1, EPS8L1, ERBIN, ERCC6L, ERN1, ERRFI1, ERV3-1, ESCO2, ESPL1, ESPN, ETNK2, ETS1, EVC, EVI5L, EXO1, EXOC2, EXOC6, EXOSC4, EXOSC6, EXOSC8, EXTL2, EYA3, EZH2, EZR, F8, FAAH, FAAP100, FADD, FADS1, FADS2, FADS3, FAM110A, FAM111B, FAM120AOS, FAM120C, FAM124A, FAM131A, FAM161A, FAM161B, FAM162A, FAM169A, FAM171A1, FAM171A2, FAM174B, FAM177B, FAM204A, FAM216A, FAM222A, FAM234A, FAM50A, FAM53B, FAM81A, FANCB, FARP1, FAS, FASTK, FASTKD4, FAXDC2, FBN1, FBRSL1, FBXL15, FBXL18, FBXL22, FBXL4, FBXL5, FBXL6, FBXL8, FBXO10, FBXO25, FBXO32, FBXO34, FBXO42, FBXO5, FBXO9, FBXW4, FBXW5, FBXW8, FCGR2A, FCHO1, FDXR, FEN1, FER1L5, FERMT3, FGD6, FGF13, FGFBP3, FGFR1, FGFR2, FH, FHDC1, FHL3, FHOD3, FKBP4, FKBP5, FKBP9, FLOT2, FLT3, FLVCR2, FN1, FNDC10, FOLH1, FOS, FOSB, FOXD4, FOXK2, FOXN2, FPGS, FRMPD2, FRY, FSCN1, FSIP1, FSTL3, FTCDNL1, FUBP1, FUT3, FXR1, FZD3, FZD7, FZD9, GAA, GABRA3, GABRE, GADD45A, GADD45B, GALNT7, GAN, GAPDHS, GAREM2, GARNL3, GATA2, GATD3, GBX2, GCAT, GCDH, GCG, GCH1, GCHFR, GCLM, GDF15, GDI1, GDNF, GDPD5, GEMIN4, GHR, GINS1, GINS2, GINS4, GIPC1, GIT1, GJD3, GKAP1, GLB1L2, GLCE, GLI3, GLI4, GLUD2, GLYCTK, GMPS, GNB4, GNG4, GNPTAB, GNS, GON7, GPC2, GPC6, GPER1, GPNMB, GPR135, GPR155, GPR157, GPR158, GPR63, GPR75, GPRIN1, GPRIN2, GPSM1, GPT2, GPX8, GRAMD1C, GREB1L, GRHL1, GRHL3, GRIN1, GRIN2C, GRIN3A, GRK1, GRK3, GSTCD, GTF2I, GTPBP2, GTSE1, GUCY1A1, H1-10, H2AC25, H2AX, H2BC18, H3-3B, H3C10, H6PD, HACL2, HAGHL, HAPSTR1, HAS3, HAUS7, HBEGF, HBP1, HCN2, HDAC5, HDGFL2, HDGFL3, HDHD5, HEATR3, HEBP1, HECTD4, HEG1, HELLS, HELZ2, HERC4, HERC5, HES4, HES6, HEXIM1, HGSNAT, HIVEP1, HIVEP3, HJURP, HMGCS2, HMGN1, HNRNPC, HNRNPH3, HOMEZ, HOXC13, HOXC4, HOXC9, HPRT1, HPS3, HPS6, HRC, HRH1, HRNR, HS3ST1, HSD11B1L, HSD17B1, HSDL2, HSP90AA1, HSP90AB1, HSPA12A, HSPA13, HSPA14, HSPA1B, HSPA1L, HSPA4L, HSPA6, HSPA8, HSPB1, HSPB8, HSPD1, HSPE1, HSPH1, HTR2C, HYAL3, IAH1, ICA1, ICA1L, ICOSLG, ID2, IDH2, IDI2, IDUA, IER3, IER5, IFFO2, IFI44, IFIH1, IFIT5, IFITM1, IFITM3, IFNAR2, IGF1, IGFLR1, IGSF3, IGSF9, IL17D, IL17RC, IL17RD, IL17RE, IL1RN, IL2RB, IL36RN, IL4R, ILKAP, IMPA1, IMPA2, IMPG1, INCENP, INF2, ING4, INHBB, INO80D, INPP4A, INPP4B, INPP5K, INTS1, INTS8, IPMK, IQCN, IRF1, IRF2BP1, IRF2BP2, IRF2BPL, IRF6, IRGQ, IRS1, IRS2, IRX2, IRX5, ISG15, ISM2, ISOC2, ITGA1, ITGA3, ITGA6, ITPA, ITPRID2, ITSN2, IVD, JAG1, JAK1, JAKMIP1, JCAD, JMY, JOSD2, JPH1, JPT1, JRK, JUN, KALRN, KANK1, KANK3, KATNB1, KATNBL1, KAZALD1, KAZN, KBTBD11, KBTBD3, KBTBD8, KCMF1, KCND1, KCND2, KCND3, KCNG1, KCNG3, KCNH2, KCNH6, KCNRG, KCNU1, KCTD11, KCTD6, KDM3A, KDM4B, KDM4D, KDM6A, KDM6B, KDM8, KHDRBS3, KIAA1549, KIAA1958, KIF11, KIF13A, KIF15, KIF18B, KIF21A, KIF23, KIF24, KIF27, KIF2C, KIFC1, KITLG, KLC1, KLF11, KLF15, KLF3, KLF4, KLHL1, KLHL13, KLHL17, KLHL24, KLHL29, KLHL35, KLHL5, KLK2, KLK4, KMT2E, KNDC1, KRCC1, KREMEN2, KRT80, LAG3, LAMA3, LAMB3, LARGE2, LATS2, LCMT2, LCOR, LDHD, LDLRAP1, LEF1, LENG9, LGALS4, LGALS8, LGI2, LHPP, LIF, LIME1, LIMK2, LIMS1, LIN7B, LIPH, LMF1, LMNB1, LMNB2, LMO4, LMTK1, LNPK, LNX2, LOC728743, LONP1, LONP2, LOXL2, LPGAT1, LRATD1, LRBA, LRCH1, LRCH3, LRFN4, LRIG3, LRP1, LRP11, LRP5, LRP8, LRPAP1, LRRC14, LRRC26, LRRC37B, LRRC39, LRRC45, LRRCC1, LTB4R, LTF, LTN1, LUZP1, LUZP2, LYAR, LYNX1, LYST, MAB21L3, MACROD1, MACROH2A2, MAD1L1, MAD2L1, MAEA, MAF, MAFB, MAFF, MAGEA1, MAGEC1, MAGEF1, MAGI2, MAGI3, MAL2, MALT1, MAML1, MAN1A1, MAN1B1, MAN1C1, MAP1B, MAP1LC3B, MAP2K6, MAP3K13, MAP3K20, MAP3K3, MAP3K8, MAP4K1, MAP4K3, MAP4K5, MAP6D1, MAP7, MAP7D1, MAPK12, MAPK8, MAPK9, MAPKAPK2, MARCKS, MARCKSL1, MAVS, MBLAC1, MBLAC2, MBNL1, MBNL3, MBOAT7, MBP, MBTPS1, MC1R, MCC, MCM10, MCM2, MCM3, MCM4, MCM5, MCM6, MCM7, MCM8, MCRIP2, MCTP2, MCU, MDC1, MDM2, ME2, MED22, MEF2D, MELK, MERTK, MET, METAP1D, METRN, METRNL, METTL13, METTL9, MEX3B, MFSD6, MGAT5, MGMT, MICA, MICU2, MICU3, MID1IP1, MID2, MIEF2, MIF4GD, MINK1, MINPP1, MIOS, MIOX, MIPEP, MKI67, MKKS, MKLN1, MKNK2, MLLT11, MLYCD, MME, MMP11, MNMIP1, MNS1, MOCOS, MOCS2, MORC3, MORC4, MPG, MPIG6B, MPP7, MPST, MRAS, MREG, MRPL12, MRPL18, MRPL23, MRPL55, MRPS12, MRPS2, MSANTD2, MSL2, MSRA, MSRB2, MSRB3, MST1, MSX2, MT1X, MT2A, MTA1, MTAP, MTARC2, MTFP1, MTFR2, MTG1, MTHFD2, MTX2, MUC20, MUC6, MVK, MXD1, MXD3, MXRA7, MYADML2, MYBL2, MYCL, MYEF2, MYH7B, MYH9, MYO15A, MYO15B, MYO1D, MYO5C, MYO6, MYO7A, MYPOP, MZF1, N4BP1, N4BP2L1, NAA16, NAA20, NADK2, NAE1, NALF2, NAP1L3, NARS2, NAT14, NATD1, NAV1, NBEAL2, NCAM2, NCAPD3, NCAPG, NCK2, NCKIPSD, NCLN, NCOA5, NCOA7, NDOR1, NDUFAF6, NEB, NEDD4L, NEDD9, NEFL, NEIL3, NELFB, NEMP2, NET1, NETO2, NEU3, NEURL1B, NFASC, NFAT5, NFE2L2, NFIX, NFKB1, NFKBIA, NFKBID, NFKBIZ, NHERF2, NHSL1, NIBAN1, NICN1, NIPSNAP2, NIT2, NKAIN3, NLGN3, NLGN4Y, NLN, NLRC5, NLRX1, NME3, NME5, NNAT, NOC4L, NOCT, NOD1, NOS3, NOTCH1, NOXA1, NPAS2, NPDC1, NPR2, NPRL3, NPTXR, NQO2, NR1D1, NRP1, NT5DC2, NTHL1, NTSR1, NUBP2, NUCB1, NUCKS1, NUDC, NUDT12, NUDT18, NUDT3, NUDT4, NUP210, NUP93, NWD1, NXT2, OAF, OAS3, OCLN, ODAD3, ODAD4, OGDHL, OGFOD3, OIP5, OLFM2, OPN3, ORAI1, ORC1, ORC6, OSBPL1A, OSBPL8, OSGIN1, OSGIN2, OSR2, OTUB2, OTUD1, OVOL1, OXLD1, P3H2, P4HA1, P4HA2, PABPC1L, PACS1, PACS2, PAFAH1B1, PALLD, PALM, PAM, PAN3, PANX2, PAPLN, PAQR4, PARD3, PARD6B, PARM1, PARP12, PARVB, PATJ, PAX9, PAXIP1, PBK, PBX1, PCBD1, PCBP4, PCDH17, PCDHB6, PCDHB7, PCK2, PCLAF, PCNA, PCOLCE, PCSK4, PCSK6, PCYT2, PDE4C, PDF, PDGFA, PDPR, PDS5B, PDXK, PDXP, PERM1, PEX10, PEX11G, PEX16, PFKFB2, PFKL, PFKP, PGAP3, PGC, PGF, PGM1, PGM3, PHACTR2, PHC2, PHF2, PHF20, PHF8, PHGDH, PHLDA1, PHLDA2, PHLDA3, PHLPP1, PHOSPHO2, PI4K2B, PI4KA, PIDD1, PIF1, PIGQ, PIGX, PIK3CA, PIK3IP1, PIK3R3, PIM1, PIMREG, PIN1, PINK1, PITPNC1, PITPNM2, PITX1, PKD1, PKD2, PKMYT1, PKN1, PKP1, PLA1A, PLA2G2A, PLAAT3, PLCH2, PLEKHB1, PLEKHH2, PLEKHJ1, PLEKHM2, PLEKHN1, PLEKHO1, PLK1, PLK2, PLK3, PLLP, PLPP6, PLS1, PLXNB2, PMAIP1, PMEPA1, PMM1, PMPCA, PMS2, PNRC1, PODXL, POF1B, POGLUT1, POLA2, POLE2, POLH, POLR3E, POPDC1, POR, POU2AF3, POU2F3, PPCS, PPFIBP2, PPIC, PPID, PPIH, PPM1D, PPM1E, PPM1M, PPME1, PPP1R14C, PPP1R15A, PPP1R16A, PPP1R18, PPP1R1B, PPP1R2B, PPP1R35, PPP1R3D, PPP1R3F, PPP3CB, PPP3CC, PPP4R3A, PRAG1, PRDM1, PRELID3A, PRICKLE4, PRKAG2, PRKAR1B, PRKCA, PRKX, PROB1, PROSER2, PRPF40B, PRR5, PRR7, PRRT2, PRSS53, PRXL2C, PSAT1, PSD4, PSKH1, PSMC3IP, PSMD10, PSPH, PSRC1, PTCH1, PTCH2, PTER, PTGER4, PTGES2, PTGFR, PTP4A1, PTP4A3, PTPDC1, PTPN11, PTPN3, PTPN9, PTPRG, PTPRK, PTPRM, PTPRR, PTPRU, PUDP, PUS7, PXN, PYCR2, PYCR3, PYGB, PYGO1, QKI, QSER1, QTMAN, R3HDM2, R3HDM4, RAB11FIP4, RAB12, RAB13, RAB15, RAB26, RAB27A, RAB39B, RAB5IF, RAB6C, RABL6, RAD51, RAD51AP1, RAD54L, RAD54L2, RADIL, RAI1, RANBP3L, RAPGEF1, RAPGEF2, RAPGEF3, RAPGEF5, RARB, RASSF7, RASSF8, RB1CC1, RBM15, RBPMS, RBPMS2, RCAN1, RCN1, RDH12, RDH14, RECQL4, RECQL5, REEP3, REEP4, RELL1, RELN, RELT, REPS2, RERE, REX1BD, REXO1, REXO2, RFC3, RFC4, RFC5, RFESD, RFFL, RFLNB, RFPL2, RFT1, RFX7, RGS10, RGS3, RGS9BP, RHNO1, RHOD, RHOU, RHPN1, RHPN2, RIGI, RIMS4, RIOK3, RMI2, RNASEH1, RNASEH2A, RNASEH2B, RNASEL, RNF103, RNF123, RNF144A, RNF146, RNF157, RNF19A, RNF19B, RNF26, RNF39, RNF41, ROR1, RORA, RORB, RPL22L1, RPL39, RPP25L, RPS27L, RPS6KA2, RPUSD1, RRAS2, RRM2, RRM2B, RSPH1, RTKN2, RTL10, RTL6, RTN4R, RTN4RL1, RUFY3, RUMY1, RUMY2, RUMY4, RUNX2, RWDD2A, RWDD2B, S100A11, S1PR2, S1PR3, SAC3D1, SACK1F, SACK1H, SAMD12, SAP25, SAPCD2, SAT1, SAV1, SAYSD1, SBK1, SC5D, SCAND1, SCARA3, SCARF2, SCD5, SCIN, SCMH1, SCNN1G, SCRIB, SCUBE1, SDC1, SDC3, SDHAF1, SDHAF4, SDSL, SECISBP2L, SECTM1, SEL1L3, SELENOM, SELENOO, SELENOW, SEMA3C, SEMA3F, SEMA6C, SEMA7A, SEPTIN10, SEPTIN8, SERHL2, SERINC1, SERINC4, SERPINA3, SERPINB6, SERPIND1, SERTAD1, SERTAD3, SESN1, SESN3, SETD1B, SFT2D3, SFTPA2, SFXN2, SFXN5, SGK2, SGO1, SGSM1, SH2B2, SH3BGRL2, SH3BP4, SH3D19, SH3GLB2, SH3PXD2B, SH3RF3, SHANK2, SHC2, SHC4, SHCBP1, SHROOM2, SI, SIDT2, SIGMAR1, SIK1, SIL1, SIMC1, SIPA1L2, SIRPA, SIVA1, SIX5, SKA1, SKA3, SKIC3, SLC11A1, SLC12A2, SLC16A7, SLC16A9, SLC18B1, SLC19A1, SLC1A1, SLC1A4, SLC1A5, SLC20A2, SLC22A10, SLC22A23, SLC22A31, SLC22A5, SLC23A2, SLC23A3, SLC25A10, SLC25A13, SLC25A15, SLC25A19, SLC25A24, SLC25A29, SLC25A4, SLC25A40, SLC25A42, SLC26A1, SLC26A2, SLC29A2, SLC2A12, SLC2A6, SLC30A1, SLC30A4, SLC30A9, SLC33A2, SLC35B2, SLC35B4, SLC35E1, SLC35E2B, SLC35G1, SLC36A1, SLC38A10, SLC38A4, SLC39A14, SLC39A6, SLC41A2, SLC45A3, SLC48A1, SLC4A4, SLC4A5, SLC4A7, SLC52A2, SLC66A3, SLC67A1, SLC67A2, SLC6A16, SLC6A20, SLC6A6, SLC6A9, SLC75A1, SLC7A1, SLC7A11, SLC7A2, SLC9A7, SLC9D1, SLITRK3, SLPI, SLX9, SMAD4, SMAD6, SMAD7, SMAD9, SMCHD1, SMIM14, SMPDL3A, SMS, SMUG1, SMURF2, SMYD2, SNCG, SNED1, SNRK, SNRPB, SNRPN, SNX24, SNX25, SNX3, SOD3, SORBS1, SORT1, SOX8, SOX9, SP6, SPACA6, SPAG17, SPATA18, SPATA2L, SPATA33, SPATA6L, SPATA7, SPATC1, SPC24, SPC25, SPDEF, SPDL1, SPINDOC, SPIRE1, SPMIP4, SPOCK2, SPPL2B, SPRN, SPRY1, SPSB3, SPTBN4, SRBD1, SRD5A1, SRD5A3, SREK1, SRP14, SRRM3, SRSF8, SSBP2, SSH1, SSNA1, SSU72, ST13, ST3GAL1, ST3GAL3, ST3GAL5, ST6GAL1, ST7L, STAB1, STAMBPL1, STARD5, STARD9, STAT5B, STAT6, STIL, STIM2, STIP1, STK17A, STK24, STK3, STK32C, STK39, STK40, STON2, STRADB, STS, STUB1, STUM, STX17, SUCLG2, SUDS3, SUGT1, SULT2B1, SUSD2, SV2C, SWAP70, SYCP2, SYNGR1, SYNM, SYT15, SYT4, SYTL1, SYTL2, TAB1, TACC1, TACC3, TACSTD2, TAF15, TAF1C, TAF1D, TAGLN, TAMALIN, TANC2, TANGO2, TAP2, TARS3, TASOR2, TAX1BP1, TBC1D1, TBC1D12, TBC1D16, TBC1D22B, TBC1D24, TBC1D8, TBKBP1, TBX1, TBX15, TBX19, TBX2, TCAF1, TCEAL9, TCF19, TCF4, TCIRG1, TCOF1, TCP1, TCP11L2, TDP1, TDRD1, TDRD3, TECPR1, TEDC1, TEDC2, TEKTIP1, TELO2, TENT4B, TEP1, TERF2IP, TERT, TES, TEX14, TEX30, TFF1, TFPI, TGFBR1, THBS4, THEM6, THNSL1, THOP1, THSD4, THUMPD2, TICRR, TIFA, TIGAR, TIGD5, TIMM44, TIPIN, TJP3, TK1, TLCD1, TLCD2, TLE3, TLK1, TLL1, TLNRD1, TM4SF1, TM7SF3, TM9SF3, TMC5, TMCC3, TMED8, TMEM106B, TMEM116, TMEM120B, TMEM129, TMEM131, TMEM131L, TMEM132A, TMEM154, TMEM160, TMEM165, TMEM170B, TMEM175, TMEM177, TMEM187, TMEM192, TMEM203, TMEM217, TMEM234, TMEM238, TMEM250, TMEM259, TMEM267, TMEM38B, TMEM50B, TMEM52, TMEM53, TMEM81, TMEM88, TMEM8B, TMEM97, TMOD2, TMOD4, TMPO, TMPRSS11E, TMSB4X, TMTC4, TMX4, TNFAIP3, TNFRSF10D, TNFRSF11A, TNFRSF18, TNFSF10, TNFSF4, TNNT1, TNNT2, TNRC18, TNS3, TOB1, TOM1L2, TOMM40, TONSL, TOR2A, TP53I13, TP53I3, TP53INP1, TPD52L1, TPP1, TPPP, TPT1, TPX2, TRABD, TRADD, TRAF3, TRAIP, TRAK1, TRAM1L1, TRAP1, TRAPPC12, TRERF1, TREX1, TRIB1, TRIB3, TRIM11, TRIM14, TRIM24, TRIM25, TRIM5, TRIM56, TRIM62, TRIM65, TRIP10, TRIP13, TRMT112, TRMT2A, TRMT61A, TRPS1, TSACC, TSEN15, TSPAN1, TSPAN3, TSPAN5, TSPAN6, TSPO, TSR3, TST, TTC12, TTC13, TTC21A, TTC23L, TTC28, TTC38, TTC39B, TTLL1, TTLL11, TTLL12, TTLL13, TTR, TTYH1, TUB, TUBA1A, TUBA1B, TUBA4A, TUBB, TUBB3, TUBD1, TUBE1, TUBG2, TUBGCP5, TUSC1, TWF2, TXNDC5, TXNIP, TXNRD3, TYRP1, TYSND1, TYW3, UACA, UBB, UBE2D2, UBE2G2, UBE2L6, UBE2T, UBLCP1, UBOX5, UBR1, UBR2, UBTD1, UBTF, UCP3, UFSP1, UGT2B15, UGT2B17, UGT2B4, UHRF1, UNC119B, UNC13B, UNC13D, UNC5A, UNC93B1, UNKL, UQCC4, UROS, USP13, USP18, USP24, USP42, USP43, USP54, USP9Y, USPL1, UVSSA, UXS1, UXT, VASH2, VCL, VIPR1, VLDLR, VN1R1, VOPP1, VPREB3, VPS11, VPS13C, VPS9D1, VRK1, VSIG10L, VWA1, VWA2, VWA7, WASF1, WASF3, WBP2, WDFY3, WDHD1, WDR24, WDR25, WDR26, WDR4, WDR6, WDR76, WDR90, WDR97, WEE1, WNK3, WNK4, WNT10B, WWC2, WWC3, XBP1, XRCC2, XRCC3, XXYLT1, YDJC, YEATS4, YPEL2, YPEL3, YWHAH, YY2, ZBED3, ZBED8, ZBTB34, ZBTB42, ZBTB43, ZBTB44, ZBTB7C, ZBTB8A, ZC2HC1A, ZC3H12A, ZC3H12B, ZC3H12C, ZC3H3, ZC3H6, ZC3H7B, ZC3HAV1, ZCCHC2, ZDBF2, ZDHHC11, ZDHHC13, ZDHHC14, ZDHHC20, ZDHHC24, ZDHHC3, ZFAND2A, ZFHX2, ZFP36, ZFP36L2, ZFP37, ZFPM1, ZFX, ZFYVE28, ZFYVE9, ZGRF1, ZHX2, ZHX3, ZIC2, ZMAT3, ZMIZ1, ZMYND11, ZMYND8, ZNF10, ZNF133, ZNF165, ZNF169, ZNF180, ZNF19, ZNF211, ZNF217, ZNF221, ZNF23, ZNF239, ZNF251, ZNF273, ZNF280D, ZNF333, ZNF354A, ZNF354B, ZNF362, ZNF367, ZNF383, ZNF385A, ZNF385C, ZNF398, ZNF416, ZNF436, ZNF44, ZNF444, ZNF446, ZNF451, ZNF461, ZNF470, ZNF485, ZNF497, ZNF500, ZNF502, ZNF519, ZNF524, ZNF532, ZNF540, ZNF554, ZNF555, ZNF564, ZNF571, ZNF577, ZNF578, ZNF579, ZNF580, ZNF600, ZNF606, ZNF613, ZNF615, ZNF623, ZNF627, ZNF648, ZNF652, ZNF667, ZNF672, ZNF696, ZNF710, ZNF718, ZNF724, ZNF750, ZNF76, ZNF77, ZNF771, ZNF775, ZNF777, ZNF783, ZNF786, ZNF787, ZNF79, ZNF799, ZNF821, ZNF823, ZNF83, ZNF844, ZNF879, ZNHIT2, ZNRD2, ZNRF3, ZPLD1, ZRANB1, ZSCAN18, ZWILCH, ZWINT, ZYG11B
Column: oncotarget-10-1491-s002.xlsx-Sheet1-Unnamed_5
Caption: upregulated genes and 882 downregulated genes, were differentially expressed by TSPX-overexpression (Figure 4A and **Supplementary Table 1**)

Paper: PMC6407674 (part 1 of 2)
